Source: Rummagene, which extracts columns of genes from supplementary tables. Genes are given as human symbols even where the study used another organism, and not in the table's order.

Genes (37): SLC4A4 SLC6A14 MSRA ADIPOR2 IFRD1 TCF7L2 MBL2 AGER CXCR1 IFNGR1 AURKA DCTN4 IGF2BP2 CSTF1 PDHX IL1B ELF5 CBLN4 CXCR2 TLR5 STAT3 ARRDC3 EHF SERPINA1 CLCA4 APIP MUC5AC CASS4 TGFB1 MC3R EDNRA ACE CDKN2B GSTP1 SLC26A9 CDKAL1 CAPN10
Column: tacg-7-133.nxml--Gene
Caption: identification of disease modifiers in cases of extreme phenotype study design (Tables 1 and **2**)  Indirect modifiers of different pathwaysACEADIPOR2AGERAPIPARRDC3AURKACAPN10CASS4CBLN4CDKAL1CDKN2BCLCA4CSTF1CXCR1CXCR2DCTN4EDNRAEHFELF5GSTP1IFNGR1IFRD1IGF2BP2IL1BIL-8MBL2MC3RMSRAMUC5ACPDHXSERPINA1SLC4A4SLC6A14SLC26A9STAT3TCF7L2TGFB1TLR5

Paper: PMC4104546
